Paper: PMC8501630 (part 8 of 9)
Source: Rummagene, which extracts columns of genes from supplementary tables. Genes are given as human symbols even where the study used another organism, and not in the table's order.

Column: 12885_2021_8811_MOESM2_ESM.xlsx-recurrent-aberrations-ascat-fre-Unnamed_495
Caption: DNA copy number profiles with numerous recurrent alterations observed in almost all chromosomes (Fig. **2**)  Additional file 2. Recurrent aberrant regions and associated genes
Genes (8): NUDT11 PCDHA10 PPCDC RUNDC1 TIMM44 TMEM144 TRAK1 ZC3H12D

Column: 12885_2021_8811_MOESM2_ESM.xlsx-recurrent-aberrations-ascat-fre-Unnamed_496
Caption: DNA copy number profiles with numerous recurrent alterations observed in almost all chromosomes (Fig. **2**)  Additional file 2. Recurrent aberrant regions and associated genes
Genes (8): NUP62CL PCDHA11 PPIB RUNDC3A TJP3 TMEM150C TRANK1 ZDHHC14

Column: 12885_2021_8811_MOESM2_ESM.xlsx-recurrent-aberrations-ascat-fre-Unnamed_497
Caption: DNA copy number profiles with numerous recurrent alterations observed in almost all chromosomes (Fig. **2**)  Additional file 2. Recurrent aberrant regions and associated genes
Genes (7): NXF2 PCDHA12 PPIP5K1 SAMD14 TLE2 TMEM154 TREX1

Column: 12885_2021_8811_MOESM2_ESM.xlsx-recurrent-aberrations-ascat-fre-Unnamed_498
Caption: DNA copy number profiles with numerous recurrent alterations observed in almost all chromosomes (Fig. **2**)  Additional file 2. Recurrent aberrant regions and associated genes
Genes (8): NXF3 PCDHA13 PPP1R14D SAP30BP SMIM43 TLE6 TRIM71 ZNF292

Column: 12885_2021_8811_MOESM2_ESM.xlsx-recurrent-aberrations-ascat-fre-Unnamed_499
Caption: DNA copy number profiles with numerous recurrent alterations observed in almost all chromosomes (Fig. **2**)  Additional file 2. Recurrent aberrant regions and associated genes
Genes (6): PCDHA2 PRC1 TM6SF2 TMEM184C TRNT1 ZUP1

Column: 12885_2021_8811_MOESM2_ESM.xlsx-recurrent-aberrations-ascat-fre-Unnamed_500
Caption: DNA copy number profiles with numerous recurrent alterations observed in almost all chromosomes (Fig. **2**)  Additional file 2. Recurrent aberrant regions and associated genes
Genes (6): NXT2 PCDHA3 SCN4A TMED1 TMEM192 TSEN2

Column: 12885_2021_8811_MOESM2_ESM.xlsx-recurrent-aberrations-ascat-fre-Unnamed_501
Caption: DNA copy number profiles with numerous recurrent alterations observed in almost all chromosomes (Fig. **2**)  Additional file 2. Recurrent aberrant regions and associated genes
Genes (7): CATSPERD NYX PCDHA4 PRTG SCPEP1 TMPRSS11A TTC21A

Column: 12885_2021_8811_MOESM2_ESM.xlsx-recurrent-aberrations-ascat-fre-Unnamed_502
Caption: DNA copy number profiles with numerous recurrent alterations observed in almost all chromosomes (Fig. **2**)  Additional file 2. Recurrent aberrant regions and associated genes
Genes (7): OCRL PCDHA5 PSMA4 SCRN2 TMEM161A TMPRSS11B TUSC2

Column: 12885_2021_8811_MOESM2_ESM.xlsx-recurrent-aberrations-ascat-fre-Unnamed_503
Caption: DNA copy number profiles with numerous recurrent alterations observed in almost all chromosomes (Fig. **2**)  Additional file 2. Recurrent aberrant regions and associated genes
Genes (6): PCDHA6 PSTPIP1 SDK2 TENM1 TMEM205 TWF2

Column: 12885_2021_8811_MOESM2_ESM.xlsx-recurrent-aberrations-ascat-fre-Unnamed_504
Caption: DNA copy number profiles with numerous recurrent alterations observed in almost all chromosomes (Fig. **2**)  Additional file 2. Recurrent aberrant regions and associated genes
Genes (7): HACD3 OFD1 PCDHA7 SEC14L1 TMEM221 TMPRSS11D UBA3

Column: 12885_2021_8811_MOESM2_ESM.xlsx-recurrent-aberrations-ascat-fre-Unnamed_505
Caption: DNA copy number profiles with numerous recurrent alterations observed in almost all chromosomes (Fig. **2**)  Additional file 2. Recurrent aberrant regions and associated genes
Genes (7): OGT PCDHA8 PTPN9 SECTM1 TMEM38A TMPRSS11E UBA7

Column: 12885_2021_8811_MOESM2_ESM.xlsx-recurrent-aberrations-ascat-fre-Unnamed_506
Caption: DNA copy number profiles with numerous recurrent alterations observed in almost all chromosomes (Fig. **2**)  Additional file 2. Recurrent aberrant regions and associated genes
Genes (5): OPHN1 PCDHA9 TMEM59L TMPRSS11F UBE2E1

Column: 12885_2021_8811_MOESM2_ESM.xlsx-recurrent-aberrations-ascat-fre-Unnamed_507
Caption: DNA copy number profiles with numerous recurrent alterations observed in almost all chromosomes (Fig. **2**)  Additional file 2. Recurrent aberrant regions and associated genes
Genes (5): OPN1MW PCDHAC1 TMIGD2 TNIP3 UBE2E2

Column: 12885_2021_8811_MOESM2_ESM.xlsx-recurrent-aberrations-ascat-fre-Unnamed_508
Caption: DNA copy number profiles with numerous recurrent alterations observed in almost all chromosomes (Fig. **2**)  Additional file 2. Recurrent aberrant regions and associated genes
Genes (7): OR13H1 PCDHAC2 PYGO1 SGCA TMPRSS9 TRAM1L1 UBP1

Column: 12885_2021_8811_MOESM2_ESM.xlsx-recurrent-aberrations-ascat-fre-Unnamed_509
Caption: DNA copy number profiles with numerous recurrent alterations observed in almost all chromosomes (Fig. **2**)  Additional file 2. Recurrent aberrant regions and associated genes
Genes (7): OTC PCDHB1 RAB11A SGSH TIPE1 TRIM2 UCN2

Column: 12885_2021_8811_MOESM2_ESM.xlsx-recurrent-aberrations-ascat-fre-Unnamed_510
Caption: DNA copy number profiles with numerous recurrent alterations observed in almost all chromosomes (Fig. **2**)  Additional file 2. Recurrent aberrant regions and associated genes
Genes (6): OTUD5 PCDHB10 RAB27A TNFSF14 TRIM60 ULK4

Column: 12885_2021_8811_MOESM2_ESM.xlsx-recurrent-aberrations-ascat-fre-Unnamed_511
Caption: DNA copy number profiles with numerous recurrent alterations observed in almost all chromosomes (Fig. **2**)  Additional file 2. Recurrent aberrant regions and associated genes
Genes (7): OTUD6A PCDHB11 RAB8B SIRT7 TNFSF9 TRIM61 UQCRC1

Column: 12885_2021_8811_MOESM2_ESM.xlsx-recurrent-aberrations-ascat-fre-Unnamed_512
Caption: DNA copy number profiles with numerous recurrent alterations observed in almost all chromosomes (Fig. **2**)  Additional file 2. Recurrent aberrant regions and associated genes
Genes (7): P2RY10 PCDHB12 RAD51 SKA2 TNPO2 TRIML1 USP19

Column: 12885_2021_8811_MOESM2_ESM.xlsx-recurrent-aberrations-ascat-fre-Unnamed_513
Caption: DNA copy number profiles with numerous recurrent alterations observed in almost all chromosomes (Fig. **2**)  Additional file 2. Recurrent aberrant regions and associated genes
Genes (7): P2RY4 PCDHB13 RASGRF1 SKAP1 TPM4 TRIML2 USP4

Column: 12885_2021_8811_MOESM2_ESM.xlsx-recurrent-aberrations-ascat-fre-Unnamed_514
Caption: DNA copy number profiles with numerous recurrent alterations observed in almost all chromosomes (Fig. **2**)  Additional file 2. Recurrent aberrant regions and associated genes
Genes (6): PABPC1L2A PCDHB14 RASGRP1 SLC16A3 TRAPPC5 TRPC3

Column: 12885_2021_8811_MOESM2_ESM.xlsx-recurrent-aberrations-ascat-fre-Unnamed_515
Caption: DNA copy number profiles with numerous recurrent alterations observed in almost all chromosomes (Fig. **2**)  Additional file 2. Recurrent aberrant regions and associated genes
Genes (8): LPAR1 PABPC1L2B PCDHB15 RASL12 SLC16A5 TRIP10 TSPAN5 VGLL3

Column: 12885_2021_8811_MOESM2_ESM.xlsx-recurrent-aberrations-ascat-fre-Unnamed_516
Caption: DNA copy number profiles with numerous recurrent alterations observed in almost all chromosomes (Fig. **2**)  Additional file 2. Recurrent aberrant regions and associated genes
Genes (8): PABPC5 PCDHB16 PLPPR1 RBPMS2 SLC16A6 TRMT1 TTC29 VGLL4

Column: 12885_2021_8811_MOESM2_ESM.xlsx-recurrent-aberrations-ascat-fre-Unnamed_517
Caption: DNA copy number profiles with numerous recurrent alterations observed in almost all chromosomes (Fig. **2**)  Additional file 2. Recurrent aberrant regions and associated genes
Genes (6): LRRC19 RCCD1 SLC25A10 TSPAN16 UBA6 VHL

Column: 12885_2021_8811_MOESM2_ESM.xlsx-recurrent-aberrations-ascat-fre-Unnamed_518
Caption: DNA copy number profiles with numerous recurrent alterations observed in almost all chromosomes (Fig. **2**)  Additional file 2. Recurrent aberrant regions and associated genes
Genes (7): LRRC26 PAGE1 RCN2 SLC25A19 TSSK6 UBE2D3 VILL

Column: 12885_2021_8811_MOESM2_ESM.xlsx-recurrent-aberrations-ascat-fre-Unnamed_519
Caption: DNA copy number profiles with numerous recurrent alterations observed in almost all chromosomes (Fig. **2**)  Additional file 2. Recurrent aberrant regions and associated genes
Genes (6): LRRC8A PAGE2 RFX7 SLC25A39 UCP1 VIPR1

Column: 12885_2021_8811_MOESM2_ESM.xlsx-recurrent-aberrations-ascat-fre-Unnamed_520
Caption: DNA copy number profiles with numerous recurrent alterations observed in almost all chromosomes (Fig. **2**)  Additional file 2. Recurrent aberrant regions and associated genes
Genes (8): DCAF1 LRSAM1 PAGE2B PCDHB2 RGMA SLC26A11 TYK2 UFSP2

Column: 12885_2021_8811_MOESM2_ESM.xlsx-recurrent-aberrations-ascat-fre-Unnamed_521
Caption: DNA copy number profiles with numerous recurrent alterations observed in almost all chromosomes (Fig. **2**)  Additional file 2. Recurrent aberrant regions and associated genes
Genes (8): MAMDC2 PAGE3 PCDHB4 RHCG SLC35B1 UBA52 UGT2A2 WDR48

Column: 12885_2021_8811_MOESM2_ESM.xlsx-recurrent-aberrations-ascat-fre-Unnamed_522
Caption: DNA copy number profiles with numerous recurrent alterations observed in almost all chromosomes (Fig. **2**)  Additional file 2. Recurrent aberrant regions and associated genes
Genes (8): MAMDC4 PAGE4 PCDHB5 RHOV SLC38A10 UBL5 UGT2A3 WDR6

Column: 12885_2021_8811_MOESM2_ESM.xlsx-recurrent-aberrations-ascat-fre-Unnamed_523
Caption: DNA copy number profiles with numerous recurrent alterations observed in almost all chromosomes (Fig. **2**)  Additional file 2. Recurrent aberrant regions and associated genes
Genes (8): MAN1B1 PAK3 PCDHB6 RLBP1 SLC39A11 UBXN6 UGT2B10 WDR82

Column: 12885_2021_8811_MOESM2_ESM.xlsx-recurrent-aberrations-ascat-fre-Unnamed_524
Caption: DNA copy number profiles with numerous recurrent alterations observed in almost all chromosomes (Fig. **2**)  Additional file 2. Recurrent aberrant regions and associated genes
Genes (7): MAPKAP1 PASD1 PCDHB7 RNF111 SLC4A1 UGT2B11 WNT5A

Column: 12885_2021_8811_MOESM2_ESM.xlsx-recurrent-aberrations-ascat-fre-Unnamed_525
Caption: DNA copy number profiles with numerous recurrent alterations observed in almost all chromosomes (Fig. **2**)  Additional file 2. Recurrent aberrant regions and associated genes
Genes (8): NHERF1 PCDH11X PCDHB8 RORA SLC25A51 UGT2B15 UHRF1 WNT7A

Column: 12885_2021_8811_MOESM2_ESM.xlsx-recurrent-aberrations-ascat-fre-Unnamed_526
Caption: DNA copy number profiles with numerous recurrent alterations observed in almost all chromosomes (Fig. **2**)  Additional file 2. Recurrent aberrant regions and associated genes
Genes (8): MED22 PCDH19 PCDHB9 RPAP1 SMARCD2 UGT2B4 UNC13A XCR1

Column: 12885_2021_8811_MOESM2_ESM.xlsx-recurrent-aberrations-ascat-fre-Unnamed_527
Caption: DNA copy number profiles with numerous recurrent alterations observed in almost all chromosomes (Fig. **2**)  Additional file 2. Recurrent aberrant regions and associated genes
Genes (8): MED27 PCDHGA12 PCSK1N RPL4 SMG8 UGT2B7 UPF1 XIRP1

Column: 12885_2021_8811_MOESM2_ESM.xlsx-recurrent-aberrations-ascat-fre-Unnamed_528
Caption: DNA copy number profiles with numerous recurrent alterations observed in almost all chromosomes (Fig. **2**)  Additional file 2. Recurrent aberrant regions and associated genes
Genes (7): MEGF9 PCDHGA2 PCYT1B RPLP1 SMURF2 UGT8 UQCR11

Column: 12885_2021_8811_MOESM2_ESM.xlsx-recurrent-aberrations-ascat-fre-Unnamed_529
Caption: DNA copy number profiles with numerous recurrent alterations observed in almost all chromosomes (Fig. **2**)  Additional file 2. Recurrent aberrant regions and associated genes
Genes (7): MELK PCDHGA3 PDHA1 RPP25 SNF8 UNC5C USE1

Column: 12885_2021_8811_MOESM2_ESM.xlsx-recurrent-aberrations-ascat-fre-Unnamed_530
Caption: DNA copy number profiles with numerous recurrent alterations observed in almost all chromosomes (Fig. **2**)  Additional file 2. Recurrent aberrant regions and associated genes
Genes (6): NTMT1 PCDHGA5 PDK3 RPS17 USHBP1 USO1

Column: 12885_2021_8811_MOESM2_ESM.xlsx-recurrent-aberrations-ascat-fre-Unnamed_531
Caption: DNA copy number profiles with numerous recurrent alterations observed in almost all chromosomes (Fig. **2**)  Additional file 2. Recurrent aberrant regions and associated genes
Genes (6): PCDHGA7 PDZD11 RPS27L SNX11 USP38 VAV1

Column: 12885_2021_8811_MOESM2_ESM.xlsx-recurrent-aberrations-ascat-fre-Unnamed_532
Caption: DNA copy number profiles with numerous recurrent alterations observed in almost all chromosomes (Fig. **2**)  Additional file 2. Recurrent aberrant regions and associated genes
Genes (6): PCDHGA8 PDZD4 RPUSD2 SOCS3 USP53 VMAC

Column: 12885_2021_8811_MOESM2_ESM.xlsx-recurrent-aberrations-ascat-fre-Unnamed_533
Caption: DNA copy number profiles with numerous recurrent alterations observed in almost all chromosomes (Fig. **2**)  Additional file 2. Recurrent aberrant regions and associated genes
Genes (8): MLANA PCDHGA9 PFKFB1 RSL24D1 SOST UTP3 WDR18 XPC

Column: 12885_2021_8811_MOESM2_ESM.xlsx-recurrent-aberrations-ascat-fre-Unnamed_534
Caption: DNA copy number profiles with numerous recurrent alterations observed in almost all chromosomes (Fig. **2**)  Additional file 2. Recurrent aberrant regions and associated genes
Genes (8): MLLT3 PCDHGB1 PGAM4 RTF1 SOX9 VEGFC WDR83 XYLB

Column: 12885_2021_8811_MOESM2_ESM.xlsx-recurrent-aberrations-ascat-fre-Unnamed_535
Caption: DNA copy number profiles with numerous recurrent alterations observed in almost all chromosomes (Fig. **2**)  Additional file 2. Recurrent aberrant regions and associated genes
Genes (7): MOB3B PCDHGB2 PGK1 RYR3 SP2 WDFY3 WIZ

Column: 12885_2021_8811_MOESM2_ESM.xlsx-recurrent-aberrations-ascat-fre-Unnamed_536
Caption: DNA copy number profiles with numerous recurrent alterations observed in almost all chromosomes (Fig. **2**)  Additional file 2. Recurrent aberrant regions and associated genes
Genes (8): MORN5 PCDHGB3 PGRMC1 SCAMP2 SP6 WDR17 XAB2 ZBTB47

Column: 12885_2021_8811_MOESM2_ESM.xlsx-recurrent-aberrations-ascat-fre-Unnamed_537
Caption: DNA copy number profiles with numerous recurrent alterations observed in almost all chromosomes (Fig. **2**)  Additional file 2. Recurrent aberrant regions and associated genes
Genes (8): MPDZ PCDHGB4 PHEX SCAMP5 SPAG9 WWC2 YIPF2 ZCWPW2

Column: 12885_2021_8811_MOESM2_ESM.xlsx-recurrent-aberrations-ascat-fre-Unnamed_538
Caption: DNA copy number profiles with numerous recurrent alterations observed in almost all chromosomes (Fig. **2**)  Additional file 2. Recurrent aberrant regions and associated genes
Genes (6): JADE3 MRPL41 PCDHGB6 SPATA20 YJEFN3 ZDHHC3

Column: 12885_2021_8811_MOESM2_ESM.xlsx-recurrent-aberrations-ascat-fre-Unnamed_539
Caption: DNA copy number profiles with numerous recurrent alterations observed in almost all chromosomes (Fig. **2**)  Additional file 2. Recurrent aberrant regions and associated genes
Genes (7): MRPL50 PCDHGB7 PHF6 RBSN SCAPER SPHK1 ZBTB7A

Column: 12885_2021_8811_MOESM2_ESM.xlsx-recurrent-aberrations-ascat-fre-Unnamed_540
Caption: DNA copy number profiles with numerous recurrent alterations observed in almost all chromosomes (Fig. **2**)  Additional file 2. Recurrent aberrant regions and associated genes
Genes (6): MRPS2 PHF8 SCG3 SPOP ZFR2 ZMYND10

Column: 12885_2021_8811_MOESM2_ESM.xlsx-recurrent-aberrations-ascat-fre-Unnamed_541
Caption: DNA copy number profiles with numerous recurrent alterations observed in almost all chromosomes (Fig. **2**)  Additional file 2. Recurrent aberrant regions and associated genes
Genes (7): MRRF PCDHGC3 PHKA1 SCG5 SRP68 ZGLP1 ZKSCAN7

Column: 12885_2021_8811_MOESM2_ESM.xlsx-recurrent-aberrations-ascat-fre-Unnamed_542
Caption: DNA copy number profiles with numerous recurrent alterations observed in almost all chromosomes (Fig. **2**)  Additional file 2. Recurrent aberrant regions and associated genes
Genes (7): MSMP PCDHGC4 PHKA2 SEC11A SRSF1 ZNF100 ZNF197

Column: 12885_2021_8811_MOESM2_ESM.xlsx-recurrent-aberrations-ascat-fre-Unnamed_543
Caption: DNA copy number profiles with numerous recurrent alterations observed in almost all chromosomes (Fig. **2**)  Additional file 2. Recurrent aberrant regions and associated genes
Genes (7): MTAP PCDHGC5 PIGA SECISBP2L SRSF2 ZNF101 ZNF35

Column: 12885_2021_8811_MOESM2_ESM.xlsx-recurrent-aberrations-ascat-fre-Unnamed_544
Caption: DNA copy number profiles with numerous recurrent alterations observed in almost all chromosomes (Fig. **2**)  Additional file 2. Recurrent aberrant regions and associated genes
Genes (8): CAVIN4 PCSK1 PIM2 SELENOS SSTR2 YTHDC1 ZNF121 ZNF385D

Column: 12885_2021_8811_MOESM2_ESM.xlsx-recurrent-aberrations-ascat-fre-Unnamed_545
Caption: DNA copy number profiles with numerous recurrent alterations observed in almost all chromosomes (Fig. **2**)  Additional file 2. Recurrent aberrant regions and associated genes
Genes (8): LPGAT1 MUSK PCYOX1L PIN4 SEMA4B ST6GALNAC1 ZNF136 ZNF445

Column: 12885_2021_8811_MOESM2_ESM.xlsx-recurrent-aberrations-ascat-fre-Unnamed_546
Caption: DNA copy number profiles with numerous recurrent alterations observed in almost all chromosomes (Fig. **2**)  Additional file 2. Recurrent aberrant regions and associated genes
Genes (8): LRRC52 NAA35 PDE4D PIR SEMA6D ST6GALNAC2 ZNF14 ZNF501

Column: 12885_2021_8811_MOESM2_ESM.xlsx-recurrent-aberrations-ascat-fre-Unnamed_547
Caption: DNA copy number profiles with numerous recurrent alterations observed in almost all chromosomes (Fig. **2**)  Additional file 2. Recurrent aberrant regions and associated genes
Genes (9): LRRC71 NACC2 PDE6A PJA1 SEMA7A STAT3 ZFP42 ZNF177 ZNF502

Column: 12885_2021_8811_MOESM2_ESM.xlsx-recurrent-aberrations-ascat-fre-Unnamed_548
Caption: DNA copy number profiles with numerous recurrent alterations observed in almost all chromosomes (Fig. **2**)  Additional file 2. Recurrent aberrant regions and associated genes
Genes (9): LRRN2 NAIF1 NOAZFP PDE8B PLAC1 SENP8 STAT5A ZNF20 ZNF589

Column: 12885_2021_8811_MOESM2_ESM.xlsx-recurrent-aberrations-ascat-fre-Unnamed_549
Caption: DNA copy number profiles with numerous recurrent alterations observed in almost all chromosomes (Fig. **2**)  Additional file 2. Recurrent aberrant regions and associated genes
Genes (9): LY9 NANS PDGFRB PLP1 SERF2 STAT5B ZNF208 ZNF619 ZNF827

Column: 12885_2021_8811_MOESM2_ESM.xlsx-recurrent-aberrations-ascat-fre-Unnamed_550
Caption: DNA copy number profiles with numerous recurrent alterations observed in almost all chromosomes (Fig. **2**)  Additional file 2. Recurrent aberrant regions and associated genes
Genes (8): LYPLAL1 NCBP1 PDLIM4 PLP2 SERINC4 STH ZNF253 ZNF620

Column: 12885_2021_8811_MOESM2_ESM.xlsx-recurrent-aberrations-ascat-fre-Unnamed_551
Caption: DNA copy number profiles with numerous recurrent alterations observed in almost all chromosomes (Fig. **2**)  Additional file 2. Recurrent aberrant regions and associated genes
Genes (6): LYSMD1 PDLIM7 PLS3 SH2D7 ZNF257 ZNF621

Column: 12885_2021_8811_MOESM2_ESM.xlsx-recurrent-aberrations-ascat-fre-Unnamed_552
Caption: DNA copy number profiles with numerous recurrent alterations observed in almost all chromosomes (Fig. **2**)  Additional file 2. Recurrent aberrant regions and associated genes
Genes (7): LYST PELO PLXNA3 SH3GL3 STRADA ZNF266 ZNF654

Column: 12885_2021_8811_MOESM2_ESM.xlsx-recurrent-aberrations-ascat-fre-Unnamed_553
Caption: DNA copy number profiles with numerous recurrent alterations observed in almost all chromosomes (Fig. **2**)  Additional file 2. Recurrent aberrant regions and associated genes
Genes (8): BRD3OS MAEL PFDN1 PLXNB3 SHC4 STXBP4 ZNF317 ZNF660

Column: 12885_2021_8811_MOESM2_ESM.xlsx-recurrent-aberrations-ascat-fre-Unnamed_554
Caption: DNA copy number profiles with numerous recurrent alterations observed in almost all chromosomes (Fig. **2**)  Additional file 2. Recurrent aberrant regions and associated genes
Genes (7): MAP1LC3C PFN3 PNCK SHF SUMO2 ZNF333 ZNF662

Column: 12885_2021_8811_MOESM2_ESM.xlsx-recurrent-aberrations-ascat-fre-Unnamed_555
Caption: DNA copy number profiles with numerous recurrent alterations observed in almost all chromosomes (Fig. **2**)  Additional file 2. Recurrent aberrant regions and associated genes
Genes (7): MAPKAPK2 PGGT1B PNMA3 SIN3A SUPT4H1 ZNF358 ZNF717

Column: 12885_2021_8811_MOESM2_ESM.xlsx-recurrent-aberrations-ascat-fre-Unnamed_556
Caption: DNA copy number profiles with numerous recurrent alterations observed in almost all chromosomes (Fig. **2**)  Additional file 2. Recurrent aberrant regions and associated genes
Genes (7): MARK1 PHAX PNMA5 SKOR1 SYNGR2 ZNF414 ZNF852

Column: 12885_2021_8811_MOESM2_ESM.xlsx-recurrent-aberrations-ascat-fre-Unnamed_557
Caption: DNA copy number profiles with numerous recurrent alterations observed in almost all chromosomes (Fig. **2**)  Additional file 2. Recurrent aberrant regions and associated genes
Genes (7): JADE2 MCL1 NCS1 PNMA6A SLC12A1 TAC4 ZNF426

Column: 12885_2021_8811_MOESM2_ESM.xlsx-recurrent-aberrations-ascat-fre-Unnamed_558
Caption: DNA copy number profiles with numerous recurrent alterations observed in almost all chromosomes (Fig. **2**)  Additional file 2. Recurrent aberrant regions and associated genes
Genes (7): MDM4 NDOR1 PIK3R1 PNMA6A SLC12A6 TACO1 ZNF429

Column: 12885_2021_8811_MOESM2_ESM.xlsx-recurrent-aberrations-ascat-fre-Unnamed_559
Caption: DNA copy number profiles with numerous recurrent alterations observed in almost all chromosomes (Fig. **2**)  Additional file 2. Recurrent aberrant regions and associated genes
Genes (7): MEF2D NDUFA8 PITX1 PNPLA4 SLC24A1 TANC2 ZNF43

Column: 12885_2021_8811_MOESM2_ESM.xlsx-recurrent-aberrations-ascat-fre-Unnamed_560
Caption: DNA copy number profiles with numerous recurrent alterations observed in almost all chromosomes (Fig. **2**)  Additional file 2. Recurrent aberrant regions and associated genes
Genes (7): NDUFB6 NTMT2 PJA2 POF1B SLC24A5 TBC1D16 ZNF430

Column: 12885_2021_8811_MOESM2_ESM.xlsx-recurrent-aberrations-ascat-fre-Unnamed_561
Caption: DNA copy number profiles with numerous recurrent alterations observed in almost all chromosomes (Fig. **2**)  Additional file 2. Recurrent aberrant regions and associated genes
Genes (7): METTL13 NEK6 PKD2L2 POLA1 SLC27A2 TBCD ZNF431

Column: 12885_2021_8811_MOESM2_ESM.xlsx-recurrent-aberrations-ascat-fre-Unnamed_562
Caption: DNA copy number profiles with numerous recurrent alterations observed in almost all chromosomes (Fig. **2**)  Additional file 2. Recurrent aberrant regions and associated genes
Genes (7): METTL18 NSMF PLAC8L1 PORCN SLC28A1 TBKBP1 ZNF433

Column: 12885_2021_8811_MOESM2_ESM.xlsx-recurrent-aberrations-ascat-fre-Unnamed_563
Caption: DNA copy number profiles with numerous recurrent alterations observed in almost all chromosomes (Fig. **2**)  Additional file 2. Recurrent aberrant regions and associated genes
Genes (7): MEX3A NFIB PLK2 POU3F4 SLC28A2 TBX2 ZNF439

Column: 12885_2021_8811_MOESM2_ESM.xlsx-recurrent-aberrations-ascat-fre-Unnamed_564
Caption: DNA copy number profiles with numerous recurrent alterations observed in almost all chromosomes (Fig. **2**)  Additional file 2. Recurrent aberrant regions and associated genes
Genes (7): NFIL3 POC5 PPEF1 SLC30A4 SLC60A1 TBX21 ZNF44

Column: 12885_2021_8811_MOESM2_ESM.xlsx-recurrent-aberrations-ascat-fre-Unnamed_565
Caption: DNA copy number profiles with numerous recurrent alterations observed in almost all chromosomes (Fig. **2**)  Additional file 2. Recurrent aberrant regions and associated genes
Genes (6): NFX1 POLK PPP1R2C SLCO3A1 TBX4 ZNF441

Column: 12885_2021_8811_MOESM2_ESM.xlsx-recurrent-aberrations-ascat-fre-Unnamed_566
Caption: DNA copy number profiles with numerous recurrent alterations observed in almost all chromosomes (Fig. **2**)  Additional file 2. Recurrent aberrant regions and associated genes
Genes (6): MGST3 NINJ1 POLR3G PPP1R3F SLTM ZNF442

Column: 12885_2021_8811_MOESM2_ESM.xlsx-recurrent-aberrations-ascat-fre-Unnamed_567
Caption: DNA copy number profiles with numerous recurrent alterations observed in almost all chromosomes (Fig. **2**)  Additional file 2. Recurrent aberrant regions and associated genes
Genes (7): MIA3 NIPSNAP3A POU4F3 PQBP1 SMAD3 TEN1 ZNF443

Column: 12885_2021_8811_MOESM2_ESM.xlsx-recurrent-aberrations-ascat-fre-Unnamed_568
Caption: DNA copy number profiles with numerous recurrent alterations observed in almost all chromosomes (Fig. **2**)  Additional file 2. Recurrent aberrant regions and associated genes
Genes (7): MIXL1 NIPSNAP3B POU5F2 PRAF2 SMAD6 TEX14 ZNF486

Column: 12885_2021_8811_MOESM2_ESM.xlsx-recurrent-aberrations-ascat-fre-Unnamed_569
Caption: DNA copy number profiles with numerous recurrent alterations observed in almost all chromosomes (Fig. **2**)  Additional file 2. Recurrent aberrant regions and associated genes
Genes (7): MLLT11 NOL6 PLPP1 PRDX4 SNAP23 TEX19 ZNF490

Column: 12885_2021_8811_MOESM2_ESM.xlsx-recurrent-aberrations-ascat-fre-Unnamed_570
Caption: DNA copy number profiles with numerous recurrent alterations observed in almost all chromosomes (Fig. **2**)  Additional file 2. Recurrent aberrant regions and associated genes
Genes (7): MNDA NOL8 PPARGC1B PRICKLE3 SNAPC5 TEX2 ZNF491

Column: 12885_2021_8811_MOESM2_ESM.xlsx-recurrent-aberrations-ascat-fre-Unnamed_571
Caption: DNA copy number profiles with numerous recurrent alterations observed in almost all chromosomes (Fig. **2**)  Additional file 2. Recurrent aberrant regions and associated genes
Genes (6): ALYREF MTARC1 NOTCH1 PPIC PRKX ZNF492

Column: 12885_2021_8811_MOESM2_ESM.xlsx-recurrent-aberrations-ascat-fre-Unnamed_572
Caption: DNA copy number profiles with numerous recurrent alterations observed in almost all chromosomes (Fig. **2**)  Additional file 2. Recurrent aberrant regions and associated genes
Genes (7): MTARC2 NOXA1 PPIP5K2 PRPS1 SNRPA1 TIMP2 ZNF493

Column: 12885_2021_8811_MOESM2_ESM.xlsx-recurrent-aberrations-ascat-fre-Unnamed_573
Caption: DNA copy number profiles with numerous recurrent alterations observed in almost all chromosomes (Fig. **2**)  Additional file 2. Recurrent aberrant regions and associated genes
Genes (7): MPZ NPDC1 PPP1R2B PRPS2 SNRPN TK1 ZNF506

Column: 12885_2021_8811_MOESM2_ESM.xlsx-recurrent-aberrations-ascat-fre-Unnamed_574
Caption: DNA copy number profiles with numerous recurrent alterations observed in almost all chromosomes (Fig. **2**)  Additional file 2. Recurrent aberrant regions and associated genes
Genes (7): MPZL1 NPR2 PPP2CA PRRG1 SNUPN TLK2 ZNF554

Column: 12885_2021_8811_MOESM2_ESM.xlsx-recurrent-aberrations-ascat-fre-Unnamed_575
Caption: DNA copy number profiles with numerous recurrent alterations observed in almost all chromosomes (Fig. **2**)  Additional file 2. Recurrent aberrant regions and associated genes
Genes (7): MR1 NR4A3 PPP2R2B PRRG3 SNURF TMC6 ZNF555

Column: 12885_2021_8811_MOESM2_ESM.xlsx-recurrent-aberrations-ascat-fre-Unnamed_576
Caption: DNA copy number profiles with numerous recurrent alterations observed in almost all chromosomes (Fig. **2**)  Additional file 2. Recurrent aberrant regions and associated genes
Genes (7): MRPL24 NR5A1 PPWD1 PSMD10 SNX1 TMC8 ZNF556

Column: 12885_2021_8811_MOESM2_ESM.xlsx-recurrent-aberrations-ascat-fre-Unnamed_577
Caption: DNA copy number profiles with numerous recurrent alterations observed in almost all chromosomes (Fig. **2**)  Additional file 2. Recurrent aberrant regions and associated genes
Genes (7): MRPL55 NR6A1 PRDM6 PTCHD1 SNX22 TMEM100 ZNF557
